Paper: PMC7329872
Source: Rummagene, which extracts columns of genes from supplementary tables. Genes are given as human symbols even where the study used another organism, and not in the table's order.

Column: 41419_2020_2705_MOESM4_ESM.doc-0-HGNC_ID_gene; 41419_2020_2705_MOESM4_ESM.doc-0-Approved_symbol
Caption: Gene Nomenclature Committee (HGNC) database, 28 human ETS family genes were found (Supplementary Table **1**)  Supplementary Table 1
Genes (28): ELF5 ERF EHF ETV3L SPDEF ERG SPIC ELK3 GABPA ELF2 FLI1 ELF4 ETS1 ETV2 SPI1 ETV5 FEV ELK4 ETV7 ETV3 ETV6 ELF3 ELF1 ETV1 ETV4 ETS2 ELK1 SPIB
